Paper: PMC9801655 (part 3 of 4)
Source: Rummagene, which extracts columns of genes from supplementary tables. Genes are given as human symbols even where the study used another organism, and not in the table's order.

Column: 13578_2022_948_MOESM3_ESM.xlsx-Deletion_regions_in_CPCS2-19p13_3
Genes (1258): ZNF77, PPP6R1, ARHGAP35, BORCS8, SLC1A6, CFD, LGALS7, ZNF701, APOC2, ZNF675, DHPS, CEACAM20, GPR32, ZNF766, PSMC4, TICAM1, UPK1A, ZFP14, STX10, ZNF473, RPS15, ALKBH7, FUT6, HRC, CCDC159, ZNF575, PRKD2, ZNF320, NLRP7, RETN, CNFN, CTU1, NCLN, CLEC4M, ZNF382, CLEC11A, NDUFA7, ABHD17A, ZNF676, ZNF114, TSHZ3, RASGRP4, ERCC2, RNASEH2A, ZNF112, ZNF428, LYPD4, PAFAH1B3, KIR2DL4, ZNF221, DPY19L3, GET3, SARS2, PEPD, CNN1, BRSK1, ZNF564, RPS9, NR2C2AP, ZNF45, RAB11B, SYCN, NFIX, ZNF682, GRIN2D, CLASRP, TRIR, CC2D1A, COX6B2, GPX4, DOHH, CARD8, LGALS7B, ZNF525, ADGRL1, SLC39A3, S1PR4, ZNF765, ZNF177, OVOL3, EFNA2, SEMA6B, SCN1B, SRRM5, PPAN, IZUMO4, OR10H3, HOMER3, CEACAM8, TTC9B, QPCTL, SPACA6, CADM4, ZNF69, HAMP, FBXO46, CLEC4G, PPP1R12C, VSTM1, OR7G2, RFX1, ZNF700, SHFL, DDX39A, AP1M1, MYDGF, HAS1, LILRA4, ATCAY, GTF2F1, BCAT2, GGN, ZNF468, ZNF850, FBXO27, KLK8, ERICH4, LIN7B, ANGPTL6, KLC3, RBM42, MRPL4, LSR, IER2, ARHGEF18, ZNF442, ARHGAP33, ZNF529, ZNF100, ZNF556, ZNF724, ZNF440, ZNF557, PEAK3, LEUTX, ZNF260, FPR3, ZNF506, CPAMD8, ZNF175, GAPDHS, TMPRSS9, GMFG, TMC4, ZNF792, HSD11B1L, LILRA5, HIF3A, PHLDB3, PNMA8B, ZNF146, INSR, MLLT1, ZNF317, BTBD2, TIPE1, IGLON5, ZNF607, IGFL4, C19orf38, RASIP1, CCDC9, KANK2, TNFSF9, ERVV-2, DOT1L, DAND5, ISOC2, NDUFS7, SDHAF1, ADAT3, CYP2S1, CLEC17A, IGSF23, NDUFA11, C19orf47, KLK15, SULT2B1, TMEM238, DMPK, BLOC1S3, CYP2A7, CD70, C19orf84, CCER2, WDR83OS, MAP2K7, EBI3, TSEN34, FKRP, NAT14, QTRT1, IRF3, ICAM1, AP1M2, ZNF836, SNRPD2, PKN1, LENG9, TECR, BABAM1, CYP4F22, OR7A17, LRFN3, NPAS1, CDC42EP5, IL4I1, BAX, TMEM205, OR7C1, GAMT, MAST3, UBA2, XRCC1, ATG4D, WDR83, CDKN2D, ZNF585B, COL5A3, SHD, ZNF799, CALR3, RPS11, LONP1, CGB3, LHB, CAPS, UQCR11, NLRP2, ZNF574, CALM3, KLHL26, TMEM143, FFAR1, ZNF536, RPL28, KIR2DS2, ETHE1, ZNF486, DNAJB1, RRAS, TMEM59L, KANK3, POLR1G, XAB2, SBK3, MUC16, COPE, TEKTL1, PRDX2, AP2S1, ILF3, GRWD1, PGPEP1, WIZ, TRAPPC5, DENND1C, LYPD5, RABAC1, HAPLN4, ZNF653, OR7E24, PNMA8A, SPHK2, AMH, KCNK6, ODAD3, ZNF155, ZNF791, ZNF823, ARHGEF1, ZNF790, TINCR, FXYD7, ACTMAP, SIGLEC16, YIF1B, ATP13A1, PSG7, TMEM147, ECSIT, KLK13, NCCRP1, EPOR, SUPT5H, PLAUR, HACL2, LGALS16, MRI1, SACK1E, SCAMP4, CEBPA, TIMM13, CEACAM3, TBXA2R, ELL, CIC, VMAC, CIB3, PTGER1, CYP2A6, PLEKHF1, ZNF350, MAP3K10, OR7D2, C19orf12, ZNF541, YIPF2, EEF2, ELAVL3, KLF1, IRF2BP1, ZNF254, LRFN1, COQ8B, PRRG2, LAIR1, ZNF229, UBXN6, SLC35E1, CEACAM16, MEGF8, IL27RA, ECH1, SAFB, GRIK5, ACSBG2, RLN3, SSC5D, FCHO1, NOSIP, NAPSA, KPTN, LENG1, EPS15L1, HNRNPL, OPA3, JUND, PLIN4, TLE6, GP6, CAPN12, TMEM86B, JSRP1, EMP3, NUP62, TM6SF2, BCAM, TNFSF14, TLE5, TRMT1, KIR3DL2, SIGLEC12, VSTM2B, CEP89, ICAM4, AKT2, SERTAD3, CTXN1, DAZAP1, USF2, ZNF813, TIMM44, SBNO2, FTL, ARHGAP45, MCEMP1, DPP9, WDR18, TMEM161A, IL11, OR2Z1, PINLYP, NCAN, SPACA4, PLIN3, POLR2I, DHDH, CYP2B6, DYRK1B, OR7G1, HMG20B, PTBP1, PSG2, BICRA, TNPO2, KLK3, CD37, ZNF43, KEAP1, ZNF616, PSG3, KIRREL2, KIR3DS1, FAAP24, SPTBN4, GPATCH1, CDC37, UBE2S, IFNL3, PPAN-P2RY11, RAD23A, ZNF761, OR10H4, ZNF224, F2RL3, POLR2E, LINGO3, ZNF222, MED29, C19orf33, ADGRE1, KIR2DS5, FSD1, ZNF565, OR7G3, ICAM3, RFX2, C19orf25, ZNF526, BCL3, YJEFN3, BLVRB, FXYD1, ZNF611, PSENEN, APC2, ZNF546, PRR22, ZNF846, RUVBL2, CELF5, SPPL2B, ACP4, LILRB2, STXBP2, APOC4, GEMIN7, OR7A10, TEKTIP1, KCNN4, ZNF649, NIBAN3, PROSER3, MAP2K2, NWD1, ZNF573, RPSA2, ZNF614, MARK4, MED16, U2AF1L4, TEAD2, ZNF44, EPHX3, PPM1N, CCDC124, ZNF780A, SLC17A7, DNASE2, USE1, KIR2DS1, KASH5, TLE2, ZNF878, ADGRE3, FAM32A, ZNF415, CATSPERD, ZNF528, ZNF253, BRD4, ATP4A, ZNF559, CGB8, ZNF283, KLF16, OCEL1, FLT3LG, KLK2, ZNF829, KLK5, CBARP, SYCE2, ERCC1, CEACAM1, ZNF284, SLC8A2, ZNF699, IFI30, SLC27A1, ARID3A, CRX, ZNF569, RAX2, PPP1R15A, SAMD1, TRPM4, MAP4K1, MBD3L3, EVI5L, UBA52, DNAAF3, CRTC1, SF3A2, ZNF507, ZNF681, SYMPK, CACNG8, MCOLN1, FGF21, RPL13A, SAE1, KIR2DS4, ZNF729, CD320, CLDND2, GPR4, ZNF626, TNNI3, ZNF431, UHRF1, HOOK2, PTGIR, FAM187B, FFAR3, ZNF461, VRK3, LGALS14, ZNF426, CD177, IFNL4, KIR3DL1, EXOSC5, TJP3, KLK11, NOVA2, ZNF665, CLC, GIPR, CREB3L3, ZNF83, CKM, ZNF90, ZSWIM9, PCP2, EIF3K, CACNG7, PDCD2L, SPINT2, BST2, PRTN3, ZNF430, FUT3, WDR62, OLFM2, VSIG10L, EHD2, RDH8, KCNA7, FARSA, BBC3, RAB8A, MYBPC2, KCNN1, ZNF492, C19orf81, MYADM, LMTK3, HPN, ZNF816, ZNF235, ELAVL1, INSL3, GNA11, ZNF347, ALKBH6, C19orf53, JUNB, POLD1, CD209, SYNGR4, KLK1, ZNF793, ZNF420, ZNF845, KLK7, CYP2A13, TTYH1, ELSPBP1, SLC7A9, PIH1D1, ANKRD27, REXO1, GPR108, SH3GL1, S1PR5, ATP5F1D, ACTL9, NECTIN2, FBXL12, S1PR2, UPF1, BCKDHA, LRG1, FDX2, LSM4, CYP4F12, DEDD2, GMIP, ANKRD24, B3GNT8, ZFR2, HIPK4, PRR19, ZNF233, TULP2, ZNF558, SLC6A16, WTIP, ZNF266, SAXO5, C5AR1, YJU2B, DDA1, NFKBIB, ZNF844, AKT1S1, MBD3L4, FBXW9, CCDC61, SLC5A5, SAMD4B, TYROBP, ZNF358, POP4, ZNF227, TSPAN16, VN1R4, PLEKHG2, KRI1, TFPT, ADGRE2, POU2F2, RSPH6A, ZNF562, SIRT2, PLEKHJ1, ARRDC2, CGB5, ZNF296, TBCB, SYT5, JAK3, IZUMO1, FPR1, SMIM7, SLC1A5, LTBP4, FBL, FBXO17, MAN2B1, MPND, DAPK3, ZNF527, ZNF613, ACP5, GADD45B, HNRNPM, B9D2, ZNF345, EPS8L1, KIR2DL2, RHPN2, RTN2, KIR3DL3, KXD1, ANKLE1, LILRA2, ANO8, APOE, ZNF599, ZNF808, FUT5, RPL18A, CLPP, ERF, LPAR2, ZNF888, KLK9, HAUS5, ZNF841, IGFL1, DOCK6, KISS1R, DMRTC2, ETFB, EIF3G, MPV17L2, ZC3H4, ACTN4, ERVV-1, FEM1A, ZNF257, OR7A5, RFXANK, MKNK2, CEACAM19, COX7A1, TSKS, ZNF98, FOSB, C19orf44, SWSAP1, PLIN5, GCDH, GADD45GIP1, RPS28, CCL25, ZNF91, ZNF433, PRR12, ZNF560, ZNF181, ZFP30, TDRD12, PRKACA, PPFIA3, CARM1, ADAMTS10, SIGLEC8, MICOS13, CGB7, ZBTB32, NFKBID, NANOS3, RASAL3, ZNF490, ZNF600, PAK4, MAU2, PSG9, LILRB5, EXOC3L2, VN1R2, NTF4, RGS9BP, ZNF577, FUT1, KLK4, THOP1, RPS16, NRTN, IL12RB1, ZNF30, SIGLEC7, ZNF708, PALM3, OR7C2, SLC25A41, ZNF441, PSG5, HAUS8, ZNF225, P2RY11, ZNF121, NUCB1, ZNF429, SGTA, TYK2, TIMM29, NXNL1, PTPRS, MBOAT7, CCNP, INAFM1, ZNF566, SHISA7, DUS3L, ZNF28, PIAS4, MYO1F, CAMSAP3, LRRC4B, URI1, PSG11, ZSWIM4, PRAM1, MRPL54, SIGLEC6, TUBB4A, PLEKHA4, SIN3B, UNC13A, SH2D3A, KMT5C, WDR87, ZNF302, ZNF576, FOXA3, PRR36, OAZ1, TMED1, NUDT19, ZNF99, BRME1, RAB3D, PLA2G4C, KRTDAP, RAB4B, ZNF439, ZNF554, ZNF563, TMEM91, RPL36, CACTIN, SMIM24, RAVER1, ASPDH, ZNF571, SLC7A10, MYH14, NMRK2, GDF15, CYP4F11, OR10H2, FCAR, RELB, ZNF567, CYP4F3, SUGP1, ZNF230, SULT2A1, CHST8, MYO9B, ZFP36, CPT1C, SCAF1, ZNF555, ZNRF4, NKPD1, OR1M1, LILRA1, PRKCSH, ZNF570, CYP4F2, CERS1, C3, PPP1R13L, SHKBP1, TNNT1, MVB12A, ZNF677, KCNJ14, FPR2, ITPKC, SBSN, KHSRP, PBX4, ZNF160, NUMBL, BCL2L12, DLL3, APLP1, MOB3A, TGFBR3L, CCDC97, FUZ, GRIN3B, DACT3, SLC44A2, CEACAM18, BSPH1, CYP4F8, DBP, PDCD5, PPP1R37, PNKP, FCER2, PGLYRP1, ZNF578, CD33, OR1I1, FXYD3, SELENOV, PPP5C, GFY, CEACAM6, NANOS2, ACP7, ZNF414, CEBPG, ZNF738, GTPBP3, NFIC, MAG, HSH2D, LYL1, PPP1R14A, ATP1A3, CEACAM21, PTH2, SIGLEC10, ALDH16A1, ABHD8, ZNF491, FUT2, MBD3L5, YJU2, RTBDN, SIGLEC14, CRB3, EGLN2, GYS1, AP2A1, PET100, CSNK1G2, LIN37, FCGRT, CYTH2, TRIP10, LDLR, RPL18, CNN2, TRAPPC6A, MBD3L1, JOSD2, HNRNPUL1, IGFL2, AKAP8, KLK10, MIA, LSM14A, ZNF763, ISYNA1, IQCN, PSG4, PODNL1, MEIOSIN, SYT3, OR7D4, LILRB4, MED26, NLRP12, OR10H5, APOC1, ZNF880, DPF1, KLK6, IFNL1, ZNF20, CXCL17, DMKN, NOTCH3, PLVAP, AKAP8L, ZNF579, GIPC1, ZNF540, IGFLR1, HSPBP1, RINL, ZGLP1, ASF1B, RYR1, MISP3, TSSK6, LIM2, KCNC3, ABCA7, SIPA1L3, PSG6, ZNF615, TMEM160, MAST1, ZNF728, CRLF1, ANGPTL8, CLIP3, TMEM145, CEACAM5, ZNF559-ZNF177, CBLC, COLGALT1, USHBP1, DMWD, KIR2DL3, SMG9, ZNF443, ZNF625, CHAF1A, AP3D1, PGLYRP2, ADAMTSL5, DPRX, REX1BD, NR2F6, ZNF875, FZR1, OSCAR, MEIS3, PTOV1, SHANK1, ATP8B3, MAMSTR, NPHS1, ADGRE5, SCGB2B2, CEACAM7, DMAC2, NDUFA13, KLK12, ZNF180, ZNF730, LILRB1, ZNF585A, TMEM259, SBK2, ZNF333, ZNF627, VASP, TMEM38A, ZNF726, GARIN5A, SYDE1, STAP2, SNRNP70, TARM1, TMEM190, PRPF31, CD22, ZNF480, LILRA6, WDR88, KLF2, ZNF816-ZNF321P, ELOF1, SSBP4, VAV1, LIG1, PLD3, TMEM150B, PVR, KDM4B, PLK5, NTN5, CACNA1A, CERS4, GATAD2A, ZNF628, PGLS, ZNF709, STK11, SPC24, LENG8, PRODH2, LGALS4, SIGLEC11, MBD3, CCNE1, CD79A, ETV2, MRPL34, SIGLEC9, SNRPA, ZNF714, NR1H2, ZNF383, R3HDM4, B3GNT3, EID2B, TSLIG3C, KIR2DL1, SIGLEC5, MEF2B, RCN3, C19orf67, GARIN5B, DKKL1, PNPLA6, ZNF101, HDGFL2, CA11, LGALS13, ZNF534, CAPNS1, NAPA, PSG1, OR10H1, TPM4, IGFL3, MYPOP, ACER1, TIMM50, ZNF780B, LGI4, LRRC25, NACC1, PTPRH, FXYD5, ZNF493, CHERP, FFAR2, THAP8, C5AR2, LILRB3, GNG8, LAIR2, TPRX1, CNOT3, NDUFB7, TBC1D17, ZNF93, ZNF737, RAB3A, TGFB1, PRMT1, MRPS12, UBL5, AZU1, GARRE1, DDX49, SUGP2, MBD3L2, CILP2, IFNL2, PIK3R2, ZNF432, CACNG6, SNAPC2, SIGLECL1, SERTAD1, KCTD15, DHX34, AXL, ZNF404, BEST2, PLPPR2, PPP2R1A, ODAD1, CGB2, PDE4C, ZFP82, FCGBP, ANGPTL4, SYNE4, ZNF610, LRP3, PRX, PIP5K1C, ICAM5, C19orf73, SLC25A42, ZBTB7A, PCSK4, PRKCG, EMC10, CGB1, ARMC6, PDE4A, IZUMO2, DIRAS1, RDH13, ELANE, BORCS8-MEF2B, LYPD3, SPIB, GNG7, PSMD8, PIN1, CIRBP, SAFB2, EID2, ZNF208, MFSD12, ZNF14, RGL3, REEP6, DNMT1, COMP, SIX5, ZNF285, HCST, KLK14, SIRT6, ZNF568, DCAF15, TEX101, IRGQ, SPRED3, ZNF561, ARRDC5, RANBP3, PLPPR3, NCR1, LRRC8E, DNM2, CEACAM4, PAF1, CABP5, RPS19, ATF5, ZNF226, EML2, APBA3, CLPTM1, ADM5, TMEM221, ZNF136, MAP1S, PEX11G, GPI, MIDN, COX6B1, SMARCA4, CCDC8, NDUFA3, PSPN, NKG7, ZNF85, TCF3, ZNF57, KIR2DS3, CASP14, GRAMD1A, CYP2F1, FAM174C, KDELR1, LSM7, TMIGD2, ZNF234, ZNF331, HSPB6, SLC25A23, PSG8, TOMM40, FBN3, MEX3D, MISP, MED25, SELENOW, GNA15, FKBP8, NOP53, GIPC3, IRGC, ONECUT3, ZNF223, STRN4, LMNB2, UQCRFS1, CATSPERG, MATK, KMT2B, LIPE, GSK3A, HSD17B14, CALR

Column: 13578_2022_948_MOESM3_ESM.xlsx-Deletion_regions_in_CPCS2-3p14_3
Genes (64): RBM15B, IQCF6, ALAS1, TKT, MUSTN1, NEK4, STIMATE-MUSTN1, BAP1, ABHD14B, DUSP7, STAB1, NISCH, DOCK3, PARP3, LRTM1, ABHD14A, ACTR8, CCDC66, WNT5A, DCAF1, GPR62, ITIH1, UQCC5, GNL3, PCBP4, WDR82, CHDH, IL17RB, TWF2, TEX264, ACY1, IQCF5, RPL29, SELENOK, PHF7, ERC2, PPM1M, GRM2, PBRM1, IQCF3, RFT1, DCP1A, MANF, SEMA3G, RRP9, GLYCTK, SFMBT1, POC1A, RAD54L2, STIMATE, IQCF2, SPCS1, CACNA2D3, GLT8D1, DNAH1, ABHD14A-ACY1, TLR9, IQCF1, NT5DC2, CACNA1D, PRKCD, ITIH3, TNNC1, ITIH4

Column: 13578_2022_948_MOESM3_ESM.xlsx-Deletion_regions_in_CPCS2-3p11_1
Genes (9): PROS1, ZNF654, VGLL3, CHMP2B, POU1F1, CGGBP1, EPHA3, HTR1F, C3orf38

Column: 13578_2022_948_MOESM3_ESM.xlsx-Deletion_regions_in_CPCS2-3p25_1
Genes (700): ZNF852, DNAJB8, HSPBAP1, SELENOK, SNTN, TIGIT, EPHA6, PCBP4, TMEM39A, GBE1, IMPDH2, TOMM70, FRMD4B, CCR3, UCN2, HHLA2, GPR62, FAM107A, ITIH1, EIF4E3, RFTN1, OSBPL11, PXK, ASB14, TPRA1, SLC25A20, CACNA2D3, WNT7A, USF3, ZNF589, RPP14, CTDSPL, RAF1, LMOD3, OSBPL10, EAF1, RYBP, CD200R1L, SEMA3G, PBRM1, MST1, OXNAD1, DZIP3, ATXN7, RHOA, ZBTB20, PARP15, B4GALT4, RABL3, ANKRD28, THUMPD3, NDUFAF3, PHLDB2, PARP9, QTRT2, MBD4, GPR156, NR2C2, IL17RE, SLC6A11, HACL1, NDUFB4, GLB1, ACY1, APPL1, TMPRSS7, OR5K3, CMSS1, HEG1, TCTA, ACAA1, ISY1-RAB43, GASK1A, CFAP92, DALRD3, PRRT3, NPRL2, SUSD5, BAP1, RUVBL1, SRGAP3, EDEM1, MIX23, DAZL, SYNPR, IL5RA, RASSF1, MLH1, ACVR2B, ITIH4, OR5H2, CIDEC, SENP7, IQCF2, MANF, FYCO1, HGD, ATP6V1A, SETD2, SPCS1, PIK3R4, CNTN3, CDHR4, ZBTB47, ATG3, LSMEM2, SEMA3B, OXSR1, ARL6, TASOR, SSUH2, IRAK2, NSUN3, NIT2, MYLK, CELSR3, FBXW12, PP2D1, GPR15, PLXNA1, SNRK, CMTM6, STAB1, RIOX2, JAGN1, USP4, KBTBD8, ABHD14A-ACY1, ILDR1, ZNF80, HYAL2, ADCY5, GPR27, CAND2, GP9, KAT2B, CAPN7, ARGFX, TMA7, IQCB1, P4HTM, KLHL40, EMC3, VGLL4, SLC9C1, SLC6A6, CNTN6, CRYBG3, FILIP1L, ZKSCAN7, GABRR3, TTC21A, SLC38A3, CCR1, ANO10, TXNRD3, TCAIM, ULK4, MRPL3, PLA1A, TAMM41, UBA3, SHISA5, DAG1, KRABD1, MUSTN1, RHO, ZNF385D, ZNF502, ADPRH, RMP64, TMEM45A, COPG1, FAM162A, MYRIP, HCLS1, ZNF620, ZPLD1, CDCP1, LSAMP, TEX264, FAM3D, OR5H14, TRIM71, HRH1, ZNF619, C3orf49, PRICKLE2, ADAMTS9, COL6A6, LMCD1, PFKFB4, TGFBR2, NR1I2, SLC41A3, CLASP2, TAFA1, H1-10, TTLL3, ZNF860, C3orf18, VGLL3, LZTFL1, SETD5, CCDC174, TMPPE, TEX55, LRRC2, SLC15A2, USP19, IP6K1, ZNF621, COL8A1, POGLUT1, PTH1R, OR5H15, FBXO40, IQCF6, TNNC1, LNP1, CMC1, RPL15, TRANK1, ELP6, DCAF1, DOCK3, ZNF654, CMTM7, MRPS25, C3orf62, SLC22A13, RBM5, ABHD14A, CSRNP1, GUCA1C, HACD2, H1-8, PDHB, RPL14, FHIT, EFCAB12, KCNH8, ATG7, ACOX2, CD80, GAP43, MYL3, WDR48, CCDC14, LRTM1, ADGRG7, TMEM43, ZNF445, CIP2A, SETMAR, ERC2, RPUSD3, MCM2, BTD, CCR5, SS18L2, CPOX, ZDHHC23, ARL6IP5, CYP8B1, SATB1, ALCAM, UPK1B, IL17RD, HTR1F, GMPPB, ABTB1, NUP210, RAD18, ZNF501, GTPBP8, NME6, APEH, RARB, ZBTB11, RBM6, PRKCD, GALNT15, CAV3, NGLY1, DCBLD2, ZNF197, NXPE3, CHST13, ITIH3, PROS1, ZNF662, RAB43, NFKBIZ, FEZF2, PLXNB1, NEK10, GPD1L, SCN5A, WDR5B, ARHGEF3, PLCD1, HEMK1, GRM2, DYNC1LI1, PODXL2, GLT8D1, MKRN2OS, MTMR14, DLEC1, NCKIPSD, CACNA2D2, TGM4, HIGD1A, CEP97, IMPG2, GXYLT2, GADL1, ZNF148, STX19, ROPN1B, GPX1, CRELD1, FAM194C, TWF2, CLEC3B, ALAS1, SCAP, EFCC1, CISH, TIMMDC1, CCDC80, IFT122, OR5K4, TLR9, SLC49A4, WNT5A, SUMF1, CFAP20DC, LSM3, TMEM89, RPL24, ROPN1, GRAMD1C, CCRL2, CACNA1D, GCSAM, CPNE4, PDZRN3, DRD3, ALS2CL, CEP15, GATA2, TIMP4, ABHD6, KIF9, CFAP100, IFT57, SPATA12, TAFA4, DUSP7, ENTPD3, ABHD5, ST3GAL6, POC1A, LTF, EXOG, CTNNB1, ABHD10, CCR8, GTF2E1, COX17, SLC25A38, PRR23E, TMEM158, NEK11, RNF123, CGGBP1, CAMP, SH3BP5, TMCC1, CBLB, IFRD2, UBE2E1, ACAD9, MAP4, SUCLG2, METTL6, STIMATE-MUSTN1, SLC25A26, PRKAR2A, CPNE9, TFG, POLQ, AMT, PLXND1, CCDC12, HDAC11, ZNF717, TRAT1, CD47, EOMES, RPN1, SLC22A14, ZDHHC3, GHRL, CD200, GRM7, FANCD2, VHL, ZBED2, FBLN2, CHL1, CFAP44, LRRN1, RBM15B, SMARCC1, OR5K1, HHATL, PDE12, ACKR2, NR1D2, DPPA4, MGLL, KLHDC8B, SLC6A20, ROBO1, VILL, CHCHD4, RPSA, TMEM115, MORC1, SACM1L, DNASE1L3, TBC1D5, CD96, OGG1, EEFSEC, TSEN2, NUDT16, ARF4, KIAA1143, THOC7, KCTD6, BRPF1, ATP2C1, CX3CR1, OR5AC2, CMTM8, CAMKV, LRRC58, EBLN2, EPHA3, NKTR, WDR82, SEC13, EFHB, ZNF35, IGSF11, CHCHD6, CDC25A, NT5DC2, PRSS50, MAPKAPK3, NISCH, EIF1B, NECTIN3, VIPR1, CRTAP, CCDC71, POU1F1, PARP3, TRMT10C, ITGA9, COLQ, C3orf38, C3orf22, SLC4A7, CCDC13, LARS2, COL7A1, PLCXD2, UQCC5, GNAI2, GOLGB1, CCDC51, IL17RC, THRB, GLYCTK, DCP1A, XPC, LHFPL4, FLNB, LRRC3B, CASR, HYAL1, CXCR6, DPH3, TRAIP, GOLGA4, ALDH1L1, RAB5A, IQCF1, RBSN, ARL13B, NICN1, UROC1, BTLA, BHLHE40, CCR9, SEMA3F, NKIRAS1, OXSM, TMEM40, TOP2B, PPM1M, CD86, CCDC54, STXBP5L, OR5K2, FANCD2OS, CCDC66, QRICH1, POMGNT2, CD200R1, NBEAL2, XIRP1, OXTR, SYN2, STT3B, KLHL18, EPM2AIP1, C3orf52, AMIGO3, MOBP, FBXL2, WDR6, TMF1, BBX, ZXDC, KPNA1, ARHGAP31, CYB561D2, ARL8B, TAGLN3, IQCF5, ARPC4, SEC22A, AZI2, SLC12A8, PLCL2, LIMD1, CFAP91, SPINK8, SPICE1, PSMD6, PARP14, DENND6A, TRAK1, CLDND1, CHDH, CSPG5, RETNLB, GNL3, ARPP21, KBTBD12, RPL32, UMPS, SHQ1, GSK3B, CCDC191, CADM2, COL6A5, FOXP1, HMCES, STIMATE, ACP3, FGD5, TREX1, DTX3L, PTPRG, TADA3, MYH15, TRNT1, CRBN, ITPR1, CCR2, EOGT, BRK1, ABHD14B, SLMAP, SFMBT1, RRP9, HESX1, CIMIP7, EXOSC7, FSTL1, SLC35A5, LAMB2, RAD54L2, CCK, CHMP2B, ATRIP, DHX30, IHO1, CNTN4, SLC6A1, MITF, ACTR8, SCN10A, LRRFIP2, SLC26A6, NAA50, TKT, ATP2B2, CNBP, SNX4, TATDN2, FRG2C, RAB7A, CNOT10, OR5H1, OR5H6, MST1R, ZNF660, ITGB5, TUSC2, GORASP1, SEC61A1, IP6K2, RBMS3, CRIPTO, ARPC4-TTLL3, PROK2, ARIH2, TMIE, CCR4, POPDC2, MUC13, MAGI1, XCR1, EAF2, DNAH12, ROBO2, RTP3, INKA1, SEMA5B, NEK4, PDCD6IP, ASTE1, PCNP, MYD88, TRH, MON1A, XYLB, DPPA2, UQCRC1, SCN11A, TOPAZ1, IQSEC1, SGO1, ZCWPW2, ISY1, PTPN23, MKRN2, UBA7, LYZL4, RPL29, CAMK1, UBE2E2, UBP1, SEC22C, BOC, GNAT1, CADPS, KALRN, ALG1L2, GRIP2, TMEM42, HYAL3, ZMYND10, SIDT1, CSTA, PPP4R2, IL17RB, RFT1, DNAH1, PPARG, BSN, KLF15, STAC, PHF7, DHFR2, PDIA5, DCLK3, TBC1D23, IQCF3, KIF15, LRIG1, ABI3BP

Column: 13578_2022_948_MOESM3_ESM.xlsx-Deletion_regions_in_CPCS2-10q23_33
Genes (556): CC2D2B, RBP3, CFAP46, NT5C2, CABCOCO1, TIAL1, ZFYVE27, VAX1, PARG, RNLS, IFIT5, PTEN, VSIR, COX15, FAM24A, PRLHR, ZNF511, ZNF239, CTBP2, SHTN1, SLC16A9, TIMM23, EXOSC1, CHAT, MCMBP, RPP30, C10orf143, PSD, RASGEF1A, NPS, NSMCE4A, DHX32, LRRTM3, ADD3, PAPSS2, PNLIPRP2, GPR26, C10orf95, DEPP1, CYP2E1, SORBS1, FANK1, CWF19L1, RPEL1, ANAPC16, CYP2C18, ECD, CPXM2, USP54, CCNJ, SH2D4B, AP3M1, STK32C, ATAD1, ARHGAP22, SUFU, CYP26A1, NUDT13, HTRA1, LIPN, DNAJC12, CPEB3, SLC25A28, HPS6, PAOX, ZNF365, IFIT2, SAMD8, CYP17A1, UROS, PWWP2B, ZFAND4, VCL, MRLN, ARHGAP19, WASHC2C, PCBD1, PLEKHA1, PDCD11, BORCS7, HPSE2, IKZF5, FOXI2, BMS1, LRIT2, PI4K2A, TIMM23B, FAM24B, PALD1, SMC3, SPRN, SH3PXD2A, CRTAC1, IFIT3, ITPRIP, NKX2-3, SLC29A3, ADRA2A, AGAP9, KCNK18, RBP4, MMRN2, CYP2C19, CHST3, SLC18A3, ALOX5, TLX1, UBE2D1, PSTK, BTRC, C10orf71, SYNPO2L, FRG2B, SAR1A, ERLIN1, VENTX, LRRC18, BTBD16, LRRC27, IDE, MBL2, EIF4EBP2, PLPP4, FBXL15, NPFFR1, GSTO2, NOC3L, DPYSL4, SPMIP5, KIFBP, MINPP1, AGAP5, C10orf90, PTPN20, PPA1, KCNIP2, TUBGCP2, ASAH2B, ADAMTS14, FAM241B, C10orf53, TET1, PCGF6, WAPL, SYCE1, AGAP6, SFXN3, CACUL1, WNT8B, PSAP, ZNF37A, GPRIN2, ALDH18A1, POLL, FRAT2, ARMH3, CHUK, AVPI1, COL17A1, PRKG1, MRPS16, PRDX3, MARVELD1, GLUD1, DNAJB12, DNAJC9, ZNF22, SFTPA1, CH25H, ANTXRL, NDST2, TACC2, OPALIN, PPP1R3C, ANKRD22, GRID1, MTG1, SLK, LBX1, CDK1, ARMS2, MGMT, HHEX, ACTA2, GPR15LG, SPOCK2, NDUFB8, AS3MT, CAMK2G, INPP5F, CSTF2T, BUB3, NRBF2, BMPR1A, ARL3, PRXL2A, CNNM2, ECHS1, ZNF488, ANXA8L1, FGFBP3, LZTS2, FAM25C, NUTM2B, PCGF5, TLL2, LDB1, NOLC1, HOGA1, CISD1, TYSND1, SCD, ADRB1, ZCCHC24, BNIP3, RRP12, OGA, EEF1AKMT2, KAZALD1, IFIT1B, HNRNPF, MMP21, JAKMIP3, LCOR, DUX4, ADGRA1, SLC25A16, ZRANB1, ACTR1A, TSPAN14, FGFR2, WDR11, ELOVL3, C10orf105, TFAM, RPS24, ZMIZ1, CCSER2, LGI1, ASAH2, SORCS1, KNDC1, NANOS1, LIPA, HECTD2, C10orf120, RUFY2, SFTPA2, TCF7L2, GPAM, ERCC6, A1CF, PNLIPRP1, KIF20B, SCART1, EIF5AL1, RET, DDX21, PAX2, SLC35G1, DKK1, KAT6B, GDF2, SHLD2, TAF5, DMBT1, OIT3, FGF8, SORCS3, CALHM1, MAT1A, PDZD7, LIPJ, PLCE1, EGR2, SLC18A2, DNMBP, MSS51, GOT1, BLOC1S2, HTR7, FRMPD2, EXOC6, EMX2, PPP3CB, EBF3, MAPK8, NRAP, TNKS2, NPY4R2, NPY4R, PLEKHS1, DUSP5, TRIM8, ATP5MK, AFAP1L2, TMEM273, FAM25G, GFRA1, NKX1-2, PBLD, CEP55, SLC68A1, KCNMA1, MRPL43, OPN4, DYDC1, CPN1, RPL21, OR13A1, NUTM2A, CUTC, ANXA11, DYDC2, C10orf62, MYPN, DNA2, FUOM, ATE1, LRRC20, RGR, FAM204A, ZNF503, ANXA7, CCDC172, CALHM3, RBM20, TECTB, POFUT4, FRA10AC1, ZNF485, CALY, SLC16A12, OAT, INA, TM9SF3, MXI1, RGS10, ACSM6, TCTN3, DUSP29, REEP3, BCCIP, TEX36, TMEM254, IPMK, PPRC1, PDZD8, SEC31B, CFAP70, INPP5A, SEC23IP, LHPP, VWA2, NODAL, CHCHD1, ADK, ABRAXAS2, PKD2L1, ANKRD2, GHITM, NKX6-2, NFKB2, DDIT4, ENTPD7, PGBD3, FAM149B1, LIPF, TMEM72, LIPK, GLRX3, TRUB1, CUZD1, ANK3, CFAP58, CYP2C8, CHST15, ABCC2, BLNK, LRIT1, PPIF, ANKRD1, PLA2G12B, FAM170B, P4HA1, PITX3, PYROXD2, RAB11FIP2, COMTD1, SGPL1, VPS26A, ATRNL1, UNC5B, HERC4, CYP26C1, PPP2R2D, STN1, TACR2, HK1, CSGALNACT2, ADAM12, LRMDA, GOLGA7B, RHOBTB1, WBP1L, ABLIM1, UBTD1, PRF1, PRAP1, AIFM2, ZDHHC6, POLR3A, TBATA, NEURL1, CALHM2, RTKN2, C10orf88, FAM13C, SMNDC1, PDE6C, SLIT1, HPS1, CFAP43, SIRT1, NHLRC2, UTF1, SHOC2, JMJD1C, INSYN2A, NCOA4, MYOF, NRG3, VSTM4, HELLS, TDRD1, CTNNA3, GDF10, OGDHL, PNLIP, DDX50, SNCG, CASP7, SUPV3L1, MMS19, KIF11, LOXL4, TCERG1L, ENTPD1, MKI67, CXCL12, MYOZ1, MSMB, CDH23, SYT15, ZNF32, SFTPD, ARID5B, ACSL5, HMX3, DNTT, ENO4, ZWINT, GBF1, GSTO1, RASSF4, CLRN3, TBC1D12, ZNF33B, TSPAN15, AGAP4, HKDC1, DLG5, HABP2, PLAU, PIK3AP1, COL13A1, FFAR4, ANKRD30BL, PDLIM1, FHIP2A, MORN4, XPNPEP1, PANK1, SFR1, CNNM1, HNRNPH3, GRK5, NPM3, SGMS1, ZDHHC16, TMEM26, HSPA12A, ASCC1, PHYHIPL, MCU, EIF3A, DPCD, LDB3, HIF1AN, NEUROG3, ZSWIM8, CCAR1, PGAM1, ZNF518A, DRGX, CYP2C9, LIPM, CUEDC2, VTI1A, R3HCC1L, BAG3, ADO, SEC24C, NUTM2D, CCDC6, FAS, EDRF1, FBXW4, CDHR1, ATOH7, CCDC186, SEMA4G, SRGN, STOX1, WDFY4, SLF2, PCDH15, FXYD4, SFRP5, IFIT1, PLAC9, FAM25A, DENND10, HMX2, BICC1, KLLN, SFXN4, ZNF487, ADIRF, PNLIPRP3, ANXA8, VDAC2, BBIP1, FRAT1, DOCK1, SFXN2, ADAM8, PDCD4, PTPRE, FAM53B, MICU1, BTAF1, DCLRE1A, ACADSB, STAMBPL1, MACROH2A2

Column: 13578_2022_948_MOESM3_ESM.xlsx-Deletion_regions_in_CPCS2-4q28_2
Genes (726): AFF1, ALPK1, NUDT9, PCDH18, MYOZ2, PPA2, F11, UGT2B7, TMEM131L, OCIAD1, PF4V1, LNX1, GK2, ADGRA3, USP17L17, HPGDS, FNIP2, BANK1, KDR, JAKMIP1, IDUA, MTNR1A, RAB33B, USP38, RBM47, N4BP2, FAM193A, AREG, SLC2A9, FAM149A, TXK, PGM2, CYTL1, STBD1, CXCL8, UBE2K, ABCE1, PF4, ARLN, MAB21L2, CFAP184, TMEM165, TIGD2, DCTD, ODAPH, SEC31A, PRR27, ANAPC4, USP46, NEK1, FRAS1, EMCN, MFAP3L, TLR6, HNRNPDL, DCUN1D4, GALNTL6, NPNT, MXD4, PCDH10, ARSJ, SCFD2, OTOP1, SEC24B, GRK4, NFXL1, FGF5, KIAA0232, PDHA2, FAM114A1, FSTL5, PABPC4L, CD38, MFSD8, UGT2B11, CPZ, ANAPC10, HADH, CASP6, SCOC, MRFAP1, HAUS3, CXXC4, RXFP1, RRH, FRG1, IRF2, CFI, EREG, PDGFRA, ANKRD50, PLRG1, PITX2, STATH, NOCT, GNPDA2, FRG2, PROM1, TBC1D14, TMPRSS11A, PSAPL1, FAM47E-STBD1, AADAT, ABHD18, NAA11, SEC24D, INTS12, RPS3A, TTC29, UTP3, CENPC, NOA1, CXCL3, STIM2, FGG, ARL9, ANK2, CYP2U1, EVC, ANTXR2, TRIM60, GPRIN3, PCDH7, UGT2B4, SHROOM3, SPARCL1, HMX1, NR3C2, NPY2R, CEP135, STX18, POU4F2, LYAR, USP17L11, NPY5R, ADH1B, ART3, NOAZFP, CENPU, ADRA2C, NPY1R, AFG2A, UGT8, POLN, TENM3, GABRA4, ELF2, TBC1D1, LARP7, TLR3, MAP9, CRMP1, GLRA3, ADGRL3, TRMT44, SYNPO2, HTN1, CDS1, SDAD1, RAB28, EDNRA, SLBP, HELQ, NWD2, USO1, TMEM156, TRIM2, NSG1, BLOC1S4, ODAM, RCHY1, TLR1, CCDC158, SNX25, ASIC5, NMU, ZNF141, SMIM14, KLKB1, C4orf46, IGFBP7, USP17L19, MAN2B2, TET2, ZNF721, CFAP99, SETD7, BOD1L1, ATP8A1, BMP3, SMIM31, DNAJB14, FBXW7, GYPE, RNF212, COPS4, GSX2, PRKG2, SNCA, NAAA, ATP10D, ASB5, TIGD4, SEL1L3, COMMD8, TIFA, FGA, ZNF827, TDO2, ADH5, USP17L25, USP17L15, PALLD, PHOX2B, PDGFC, CISD2, ARHGEF38, PI4K2B, NEIL3, SPRY1, GUCY1A1, GPR78, CENPE, RASGEF1B, GRIA2, TBC1D19, CXCL13, SLC34A2, SLIT2, GK3, HTN3, NDST3, KLHL5, HPSE, SH3D19, DMP1, GYPB, STOX2, WDR1, TLR2, FGFBP2, NAP1L5, CASP3, SORCS2, THAP6, MRPL1, NKX1-1, EXOSC9, GAR1, CFAP299, HMGB2, PDE6B, EPHA5, TLR10, LRRC66, PPP2R2C, CLRN2, LIN54, CFAP97, PTPN13, CDKL2, PRSS48, CLNK, PAQR3, FIP1L1, ZNF518B, SLC10A6, CLGN, CEP44, PARM1, PLAC8, HNRNPD, JCHAIN, TMPRSS11B, SLC49A3, BST1, USP53, CABS1, AGA, CXCL10, FAM53A, MEPE, ERVMER34-1, ZNF718, UGT2A1, MAD2L1, SCRG1, UBA6, SLC39A8, MSANTD1, RHOH, MND1, HS3ST1, ING2, TRAPPC11, RBM46, NSD2, LIMCH1, TECRL, DGKQ, EVC2, GSTCD, ZBTB49, LDB2, LEF1, BBS12, CLDN24, UGT2B10, SPINK2, ETNPPL, DKK2, MRPS18C, CFAP96, SLC4A4, PRSS12, UGT2B17, WDR19, LRP2BP, CCDC110, TNIP2, DOK7, IL15, SPATA18, UFSP2, S100P, PLK4, PTTG2, NAF1, CHRNA9, BLTP1, FAM241A, CCNG2, LSM6, CXCL11, RBPJ, GATB, ZAR1, UGT2A3, DAPP1, SPMIP2, PDCL2, IBSP, RPL34, LCORL, SPATA4, PDS5A, FABP2, TBC1D9, LGI2, USP17L29, RNF4, CORIN, BDH2, WDFY3, NIPAL1, FAM47E, MED28, PGCKA1, MYL5, PDE5A, GAK, TMA16, MMAA, ZCCHC4, DCAF4L1, CPE, LRIT3, USP17L12, TMEM129, COL25A1, SPP1, CTSO, PGRMC2, CCNI, SLC26A1, DHX15, RFC1, GYPA, FAT4, CXCL6, CCNA2, SLC25A31, SCARB2, LRPAP1, DSPP, ZNF732, SPMAP2L, USP17L28, CHIC2, CSN1S1, C4orf33, UCHL1, CAMK2D, SRP72, NEUROG2, ENOPH1, CSN2, COX7B2, USP17L26, QDPR, BMP2K, FHDC1, USP17L20, ENPP6, SGCB, FAT1, AIMP1, SLC75A1, C4orf51, WWC2, TMEM128, FGFBP1, OPRPN, TMPRSS11D, AASDH, GPAT3, FBXL5, ELOVL6, PPM1K, DCAF16, HSPA4L, ANXA3, SMIM20, TEC, SFRP2, APBB2, PRIMPOL, AMTN, NUDT6, INPP4B, PPBP, ANXA10, KLHL2, KLF3, MAEA, EXOC1, GASK1B, ATOH1, FGFR3, PIGY, SLAIN2, WDR17, SH3TC1, ENAM, FREM3, CCSER1, MAML3, TACR3, CXCL1, NICOL1, TAPT1, TRIM61, GALNT7, MUC7, SLC25A4, ADH1C, GC, SH3RF1, SLC30A9, EGF, FBXO8, RNF150, TRPC3, CWH43, MTTP, IL2, NDNF, TMEM154, DRD5, HAND2, SGMS2, YTHDC1, USP17L18, ADAMTS3, PAICS, ANXA5, ADAD1, ADH1A, USP17L13, MRFAP1L1, QRFPR, RUFY3, ACSL1, TMEM33, CNOT6L, USP17L10, CBR4, THAP9, CSN3, GRSF1, NAA15, SPON2, COX18, NOP14, CPLX1, ADD1, YIPF7, AFAP1, TMEM150C, RAP1GDS1, HELT, GNRHR, GBA3, KIT, MOB1B, WFS1, COQ2, PIGG, DCLK2, ELMOD2, ALB, FAM13A, GPM6A, CCKAR, LRAT, HERC5, SULT1E1, DCK, GRPEL1, RELL1, PPARGC1A, NKX3-2, KCTD8, UGT2B15, C1QTNF7, HTRA3, PRDM8, TNIP3, HERC3, SLC7A11, ARAP2, TACC3, HTT, CLCN3, UBE2D3, ATP5ME, AMBN, NPFFR2, CXCL9, MTHFD2L, SHISA3, GUF1, TKTL2, DDX60L, AP1AR, SRD5A3, CXCL2, SOWAHB, NDST4, ARHGAP24, USP17L27, DTHD1, MSX1, RNF175, HSD17B13, HGFAC, LAMTOR3, DDIT4L, PRDM5, SMAD1, HOPX, GABRG1, ZBED11, PAPSS1, TADA2B, KLB, PDLIM5, ABLIM2, FGFRL1, TMEM175, TMPRSS11E, EPGN, MANBA, TMEM144, OTUD4, BMPR1B, STK32B, HPF1, MAPK10, HHIP, NELFA, METTL14, SLC9B1, ARFIP1, CLDN22, TMPRSS11F, NCAPG, SCLT1, GRXCR1, USP17L24, PCGF3, GLRB, HERC6, MGST2, GAB1, LARP1B, BEND4, SPOCK3, CRACD, JADE1, SH3BP2, G3BP2, GABRA2, SLC9B2, ZGRF1, ZFP42, NUP54, KCNIP4, TRIML1, SORBS2, ADH6, NKX6-1, IL21, FRYL, GIMD1, MGARP, AFM, SMIM43, ARHGAP10, PPP3CA, HPGD, ASPNAT, TRIML2, TMEM184C, NSUN7, ZFYVE28, DCHS2, SMR3B, PDLIM3, ADH4, TBCK, BTC, ABCG2, NFKB1, PPEF2, H2AZ1, FGF2, TMEM192, UGT2B28, VEGFC, ADAM29, HSD17B11, FGB, NDUFC1, SAP30, OCIAD2, LETM1, TRAM1L1, ADH7, AFP, PLA2G12A, BBS7, SLC10A4, USP17L30, SLC10A7, SOD3, CTBP1, RGS12, ETFDH, MGAT4D, MCUB, LRBA, FDCSP, INTU, SEPSECS, CLOCK, DDX60, GUCY1B1, UNC5C, LAP3, PKD2, ABRAXAS1, C4orf17, RAPGEF2, ANKRD17, PRMT9, EIF4E, LIAS, CPEB2, DEFB131A, SULT1B1, ACOX3, POLR2B, RWDD4, C4orf36, RASL11B, UGT2A2, REST, CC2D2A, SMARCA5, SCD5, CYP4V2, RASSF6, FHIP1A, MMRN1, SPCS3, GRID2, PPID, CXCL5, TSPAN5, PPAT, UCP1, CDKN2AIP, DUX4, SMR3A, CCDC149, GABRB1, RPL9, CNGA1, TLL1, ENPEP, FAM184B, PACRGL, ZNF595, APELA, MSMO1, STAP1, SMARCAD1, TRMT10A, OSTC, KLHL8, METAP1, ANKRD37, UGDH, STPG2, UVSSA
